Paper: PMC9449295
Source: Rummagene, which extracts columns of genes from supplementary tables. Genes are given as human symbols even where the study used another organism, and not in the table's order.

Column: 704_2022_Article_4203.nxml--Parameters
Caption: UK, the most appropriate functions and parameters were determined from 928 two-variable functions (Eqs. **1**)  The best parameter and correlation coefficient (R) values for genetic algorithm for Eqs. 1 and 2p1p2p3p4p5p6p7p8p9R
Genes (4): EXOSC10, EXOSC2, EXOSC8, EXOSC9
